Paper: PMC12374941
Source: Rummagene, which extracts columns of genes from supplementary tables. Genes are given as human symbols even where the study used another organism, and not in the table's order.

Column: jcav16p3355s1.pdf-0-Gene
Genes (19): ACE2 AHSG AMT ARG1 BHMT2 FGF23 GAD1 GAP43 HPGD HPR KYAT1 MGAM MYL2 NPY OTC PON3 SLC22A2 SLC38A4 VIP

Column: jcav16p3355s1.pdf-1-CXCR2
Genes (21): ARSH CACNA1C CD40LG CETP HGF IFNG ITGBL1 LEPR LYVE1 MADCAM1 MAPT MEOX2 MS4A1 PAOX PTGDR PTGER3 PYY REN SCN4B SLC6A12 SLC7A11

Column: jcav16p3355s1.pdf-2-Unnamed_0
Genes (22): ABCC3 ACSM3 APC CD274 CFI CMC2 COG3 CTLA4 FLNC FNTB HAAO IGLL1 JAK2 LOXL4 NEFL NGFR PGM3 PLA2G4A PPARA PTGER2 RYR1 VPS33B

Column: jcav16p3355s1.pdf-3-Unnamed_0
Genes (22): ALOX12 ALPL BTRC CDC7 COL8A2 GGCX IGF2R MVK NPC1 PRSS1 PTPRU PTRH2 REPS1 RXRA SLAIN1 SLC16A1 SLC33A1 SLC35A1 SNX14 TIMM8A TRPM2 UFD1

Column: jcav16p3355s1.pdf-4-Unnamed_0
Genes (22): AGFG1 ANXA4 AP1S2 AUH BACE1 CD38 CDC45 DCAF8 FOXO1 GARS1 GCH1 GRIN2D HIF1AN PDP1 PNP PPP3CA PSMD6 RIN2 RPS6KA1 SELL SLC4A11 XDH

Column: jcav16p3355s1.pdf-5-Unnamed_0
Genes (22): BLOC1S1 CASP3 CASP8 COA6 CYBRD1 DDIT3 ELAVL1 ELOC GAS1 GJB1 HSPA14 LRP1 LTA4H NME1 PER1 PPP1R15A PXN SLC1A4 STAB1 TDP2 TXNL1 UQCC2

Column: jcav16p3355s1.pdf-6-Unnamed_0
Genes (22): ADI1 APEX2 CDKN1B COMMD4 CRYAB DAXX DCTN1 ECE1 ERBB2 GLUD1 GMNN H6PD HPS1 IDO1 KCTD1 MBD2 NAPRT PUM3 PYM1 RANBP1 TGFBI UBE2L3

Column: jcav16p3355s1.pdf-7-Unnamed_0
Genes (21): B4GALT5 BIRC5 CALM1 CCL5 CD79A CITED2 CIZ1 COA4 COX7A2 FLOT2 FURIN FUS GLO1 GSTK1 HSPD1 QPRT RELB SSR4 STAT1 TIMM23 VCP

Column: jcav16p3355s1.pdf-8-Unnamed_0
Genes (22): APEX1 CFL1 CUTA CXCL10 CXCL9 CXCR4 DPM3 FLOT1 GNAS GSTP1 HLA-A IDH2 IGFBP7 ILF2 MORF4L2 PRDX5 PRDX6 RPL21 SUMO2 TUBB UCP2 XBP1

Column: jcav16p3355s1.pdf-12-CDKN2A
Genes (11): ADH1B CD24 GPM6A LGALS2 MECOM MUC1 PGR SGCG SPON1 TFPI2 TRPA1

Column: jcav16p3355s1.pdf-12-SOX17
Genes (10): ARX CHMP4C FYB2 ITLN1 LPAR3 MGARP NUF2 PSAT1 PWWP3B SHISA3

Column: jcav16p3355s1.pdf-12-ZNF302
Genes (9): ELL3 ITLN1 LPAR3 OGN PEX5L RNF128 SOX17 TCIM TMEM25
